Paper: PMC8657225
Gene lists read by software from the paper's tables and supplementary files (Rummagene). Names were converted to human gene symbols, whatever the organism studied; row order is not kept.

Column: cancers-13-05939.nxml--Symbol
Caption: nucleolar spindle-associated protein 1 (NUSAP1), both of which have established roles in mitosis [31,32,33,34,35,36,37,38,39] (**Table 2**)  Treatment with 1 µM AZD2858 leads to the deregulation of genes associated with mitosis in the patient-derived cell line GBM1 as determined in an expression microarray (top hits are shown in the table). The highlighted genes in grey are genes with known functions in mitosisSTMN1NUP62PRC1RHOCNUSAP1KIF23MYO19CITSH3GLB1CEP55BECN1ZFYVE19ANXA11RASA1SONPKP4ROCK2ARL3FLCNSNX33
Genes (20): ANXA11, ARL3, BECN1, CEP55, CIT, FLCN, KIF23, MYO19, NUP62, NUSAP1, PKP4, PRC1, RASA1, RHOC, ROCK2, SH3GLB1, SNX33, SON, STMN1, ZFYVE19
